Paper: PMC8818029
Gene lists read by software from the paper's tables and supplementary files (Rummagene). Names were converted to human gene symbols, whatever the organism studied; row order is not kept.

Column: NIHMS1759355-supplement-Supplementary_Table.xlsx-Sheet1-Unnamed_1
Caption: developed several Rb-directly-regulated gene signatures from the BETA analysis of C4–2 or VCaP model (**Supplementary Table S1**)
Genes (67): CFL1 AIDA HES4 PLK1 REPS2 ADD3 PLK2 CARNMT1 PEG10 RAP2B GCNT1 IFI44L OAS2 RBL1 RPS16 HELLS DEPDC1B HLA-C RAB3B CDC45 SLC39A14 UBC PKMYT1 DTL P4HA1 SECISBP2L RB1 CBFB ADIPOR2 SERGEF HLA-A WDR76 FAM111B PRIM1 RWDD2B H2AX BRCA1 E2F1 CDC7 TNFRSF19 HSD17B6 CDT1 DNAJC9 CEP19 B2M GPR180 SLC17A4 SLC11A2 SEMA3E MCM4 SGPP1 HMOX1 IFI27 TMEM107 TDG DSN1 MCM7 MKNK2 SVIP DUSP4 HSPA5 S1PR3 CALR CCNB1 CFL2 NCAM1 NIBAN1

Column: NIHMS1759355-supplement-Supplementary_Table.xlsx-Sheet1-Unnamed_2
Caption: developed several Rb-directly-regulated gene signatures from the BETA analysis of C4–2 or VCaP model (**Supplementary Table S1**)
Genes (65): MSH6 CARNMT1 CAMKV CCDC126 UNG YDJC POLD1 EMP2 GMPS AIDA CDK2 HTR3A UBC PDIK1L E2F1 BST2 IL4R PMEPA1 FNIP2 PYGO1 CNTNAP2 DLGAP5 ZNF677 HCFC2 IFITM1 TGDS FEN1 WDHD1 PELI2 CBFB PHTF1 PFKFB4 LAMA3 NPEPL1 ZNF367 PTBP2 PCNA CDC20 FAM117A RAB3IP PLXNB3 MCM2 RASSF6 BMX BRIP1 CENPP H1-10 NIPSNAP3A RNF43 WDR76 SECISBP2L TLCD4 PPP1R15A NFIB BNIP3 PSMB8 H2BC11 PLOD2 H4C16 ESCO2 FAM111A PCDHB11 TCF19 SLC22A31 GLRX2

Column: NIHMS1759355-supplement-Supplementary_Table.xlsx-Sheet1-Unnamed_3
Caption: developed several Rb-directly-regulated gene signatures from the BETA analysis of C4–2 or VCaP model (**Supplementary Table S1**)
Genes (65): ZNF410 FANCE RAD51 UGT2B15 CDK2 CLSPN MYORG GPR160 GNB1L MYRIP PFKFB4 AADAT CYP1A1 SPTSSA E2F2 ATOH7 ADAT1 DNAJB9 KMT5B GPR180 HDGFL3 CCDC110 KDELR3 TAOK3 FAM111B CYP1B1 C2orf72 DNMT1 PCDHB14 INPP4B SLC36A1 ASF1B CFAP263 ATF3 ADIPOR2 HLA-DMA HLA-E FEV MAPK11 RNF138 NUDT16 SMKR1 ICAM5 CDC25A PFKFB3 GDF15 GPR158 DCK ASPG CHRNA5 E2F5 UHRF1 GTF2IRD2 NASP CHCHD2 QSER1 TUBG1 ABHD16B H2AC4 RFC2 SCD5 WLS NPC1 ALG10B HAUS2

Column: NIHMS1759355-supplement-Supplementary_Table.xlsx-Sheet1-Unnamed_4
Caption: developed several Rb-directly-regulated gene signatures from the BETA analysis of C4–2 or VCaP model (**Supplementary Table S1**)
Genes (70): DPYSL3 KLF11 LSM1 KCNS3 TTC31 PHLDA1 S1PR3 CRY2 MSMB S100A4 CNKSR2 TNFAIP8 RASSF5 ID1 FOXF2 ELOVL2 MT1F NOVA2 RCOR2 CLU CIMAP1B SGMS2 MGAT4A HECA POGLUT3 SLC20A1 MAP6D1 KLHL28 SALL4 PHLPP2 SLC30A2 PRKAA2 EML1 AMT MCM3 SLC1A5 GDAP1 WEE1 FLNC DSN1 PKIG CHORDC1 NAB1 KLF15 KPNA5 PRIM1 TMEM59L PTGES3 SP6 CACNG4 RBBP7 SLC16A6 CDKN1C POPDC2 NEMP2 MCM5 UBA5 ATP23 SCNN1D PIF1 PCGF6 HOXC13 DHRS2 FAM131B CRAT SOCS6 PDGFC H2BC14 ZNRF2 HK3

Column: NIHMS1759355-supplement-Supplementary_Table.xlsx-Sheet1-Unnamed_5
Caption: developed several Rb-directly-regulated gene signatures from the BETA analysis of C4–2 or VCaP model (**Supplementary Table S1**)
Genes (71): F8 TMEM102 ARNT2 LOX KBTBD11 VCF1 CDH2 ZNF184 PKIG UBXN8 DERA ABI2 MYL11 FICD GPR162 ZNF304 APOF ROBO3 CDC6 LPAR1 GLRX2 MCM6 PLXNA3 MSH6 TIMM10 NUP155 DUSP10 ABTB1 HAUS4 NEURL1 BLM BRME1 FPR3 CIITA ENTREP3 KNTC1 TIPARP SENP8 SLC22A3 SH3BP1 C6orf52 ADGRB2 RNF224 CCDC86 IRX3 IKZF3 BRCA1 ANGPTL4 RTN4RL1 NOVA1 TTC33 EFNA4 FSCN1 MYBL2 PHLDA1 S100P CLK4 NFYC CDK6 LCN12 SDC1 HPX FAM161B ARHGEF25 AK7 TNFRSF12A BAMBI LRRIQ3 STYK1 CCDC61 RAB9B

Column: NIHMS1759355-supplement-Supplementary_Table.xlsx-Sheet1-Unnamed_6
Caption: developed several Rb-directly-regulated gene signatures from the BETA analysis of C4–2 or VCaP model (**Supplementary Table S1**)
Genes (45): S100P PHTF1 RILP MTBP PLD1 LRP1 FSCN2 RAB27A CENPK PIK3IP1 PEX7 ZC2HC1C CCDC71L MPP7 BAIAP3 CCDC7 C12orf60 CCDC136 FAM184A FLT4 USP36 TNFRSF12A RPL41 CACNB3 MUC5B BBC3 LYRM9 RELN ADGRD1 ID1 PGGHG RFX2 ENPP3 DDC ING5 AARS1 COLGALT2 ABRACL ATP6V0D1 MYLK KLF4 PKD2 SLPI KCNS3 ASCL1
